Paper: PMC9866886
Gene lists read by software from the paper's tables and supplementary files (Rummagene). Names were converted to human gene symbols, whatever the organism studied; row order is not kept.

Column: ijms-24-01675.nxml--Gene
Caption: and CD270 were differentially expressed in the low and high-risk groups of EC samples (**Table 2**)  The expression difference of immune checkpoints between low and high-risk groupsIDO1CD27CD58CTLA4ICOSPD-L2B7-H3B7-H4TIGITPD-1CD40LAG3TIM-3CD86PD-L1CD70CD270
Genes (15): CD27 CD274 CD276 CD40 CD58 CD70 CD86 CTLA4 ICOS IDO1 LAG3 PDCD1LG2 TIGIT TNFRSF14 VTCN1
